Paper: PMC7029718
Source: Rummagene, which extracts columns of genes from supplementary tables. Genes are given as human symbols even where the study used another organism, and not in the table's order.

Column: DataSheet_2.xlsx-Table_S1-Unnamed_2
Caption: al., 2018, TCGA (Corces et al., 2018) and HACER (Wang et al., 2019) ( **Supplementary Table 3**)  Click here for additional data file
Genes (1115): AATF ADNP2 AFF1 AFF4 AGO1 AGO2 AHCTF1 AHR AHRR ALKBH1 APC APOBEC3B AR ARHGAP35 ARID1A ARID1B ARID2 ARID3A ARID3B ARID5B ARNT ARNT2 ARRB1 ASCL1 ASF1A ASH1L ASH2L ASXL1 ASXL2 ATF1 ATF2 ATF3 ATF4 ATF6 ATF7 ATM ATR ATRX BACC1 BACH1 BACH2 BAHD1 BANP BAP1 BARX1 BARX2 BATF BATF3 BBX BCAT1 BCL10 BCL11A BCL11B BCL3 BCL6 BCLAF1 BCOR BDP1 BHLHE22 BHLHE40 BICRA BMAL1 BMAL2 BMI1 BMPR1A BPTF BRCA1 BRD1 BRD2 BRD3 BRD4 BRD7 BRD9 BRF1 BRF2 BRPF3 CAMTA1 CARM1 CASP8AP2 CBFA2T2 CBFA2T3 CBFB CBX1 CBX2 CBX3 CBX4 CBX5 CBX6 CBX7 CBX8 CC2D1A CCAR2 CCND2 CCNT2 CD74 CDC5L CDC73 CDK12 CDK2 CDK6 CDK7 CDK8 CDK9 CDKN1B CDX1 CDX2 CEBPA CEBPB CEBPD CEBPG CEBPZ CENPA CHAF1A CHAMP1 CHAT CHD1 CHD2 CHD4 CHD7 CHD8 CHRM2 CIITA CLOCK CNOT3 COPS2 CREB1 CREB3 CREB3L1 CREBBP CREBL2 CREM CRY1 CSDE1 CSNK2A1 CSTF3 CTBP1 CTBP2 CTCF CTCFL CTNNB1 CTR9 CUX1 CXXC1 CXXC4 DACH1 DAXX DCP1A DDIT3 DDX11 DDX20 DDX21 DDX5 DEAF1 DEK DICER1 DIDO1 DLX1 DMC1 DMRT2 DNA2 DNMT1 DNMT3A DNMT3B DPF1 DPF2 DPPA2 DPPA3 DR1 DRAP1 DUX4 DYRK1A E2F1 E2F2 E2F3 E2F4 E2F5 E2F6 E2F7 E2F8 E4F1 EBF1 EBF3 EED EGFR EGLN2 EGR1 EGR2 EGR3 EHF EHMT2 ELF1 ELF2 ELF3 ELF4 ELF5 ELK1 ELK3 ELK4 ELL ELL2 EMSY EMX1 EOMES EP300 EP400 EPAS1 EPCAM EPOP ERCC6 ERF ERG ESCO2 ESR1 ESR2 ESRRA ETS1 ETS2 ETV1 ETV4 ETV5 ETV6 EVX1 EWSR1 EZH1 EZH2 F2RL1 FANCD2 FANCL FERD3L FEZF1 FGFR1 FIP1L1 FLI1 FOS FOSB FOSL1 FOSL2 FOXA1 FOXA2 FOXC1 FOXD3 FOXF1 FOXF2 FOXH1 FOXJ2 FOXK1 FOXK2 FOXM1 FOXO1 FOXO3 FOXO4 FOXP1 FOXP2 FOXP3 FOXQ1 FOXR2 FUS FXR1 FXR2 GABPA GABPB1 GATA1 GATA2 GATA3 GATA4 GATA6 GATAD1 GATAD2A GATAD2B GFI1 GFI1B GLI2 GLIS1 GLIS2 GLYR1 GMEB1 GMEB2 GPS2 GREB1 GRHL1 GRHL2 GRIP1 GSPT2 GTF2B GTF2F1 GTF2I GTF3C2 GTF3C5 GUCY1B1 GZF1 H1-4 H1-5 H1-6 H2AX H2AZ1 H2BC21 H3-3A HAND1 HAND2 HBP1 HBZ HCFC1 HDAC1 HDAC2 HDAC3 HDAC4 HDAC6 HDAC8 HDGF HECTD1 HES1 HES2 HES4 HESX1 HEXIM1 HEY1 HEYL HHEX HIC2 HIF1A HINFP HIRA HIVEP3 HJURP HLF HLTF HMBOX1 HMGB1 HMGB2 HMGN1 HMGN3 HNF1A HNF1B HNF4A HNF4G HNRNPH1 HNRNPK HNRNPL HNRNPLL HNRNPUL1 HOXA11 HOXA13 HOXA4 HOXA5 HOXA6 HOXA9 HOXB1 HOXB13 HOXB2 HOXB4 HOXB5 HOXB6 HOXB7 HOXB8 HOXC11 HOXC13 HOXC8 HOXC9 HOXD1 HOXD11 HOXD13 HOXD4 HOXD9 HSF1 ICE1 ICE2 ID1 ID2 ID3 ID4 IKZF1 IKZF2 IKZF5 ILF3 ING2 ING5 INO80 INTS11 INTS12 INTS13 INTS3 IRF1 IRF2 IRF3 IRF4 IRF5 IRF8 IRF9 IRX2 ISL1 ISL2 JARID2 JAZF1 JDP2 JMJD1C JMJD6 JUN JUNB JUND KAT2A KAT2B KAT5 KAT7 KAT8 KCMF1 KDM1A KDM2B KDM3A KDM3B KDM4A KDM4B KDM4C KDM5A KDM5B KDM5C KDM6A KDM6B KHSRP KLF1 KLF10 KLF11 KLF12 KLF13 KLF15 KLF16 KLF3 KLF4 KLF5 KLF6 KLF8 KLF9 KMT2A KMT2B KMT2C KMT2D L3MBTL2 L3MBTL3 LARP7 LCOR LCORL LDB1 LEF1 LEO1 LHX2 LHX4 LHX5 LHX6 LIN9 LMNA LMNB1 LMO1 LMO2 LMO3 LMTK3 LRIF1 LRWD1 LYL1 MAF MAF1 MAFB MAFF MAFG MAFK MAML1 MAML3 MAP1LC3B MAP2K1 MAPK1 MAX MAZ MBD2 MBD3 MBD3L2 MBD4 MBTD1 MCM2 MCM3 MCM5 MCM7 MDM2 MECOM MECP2 MED1 MED12 MED26 MEF2A MEF2B MEF2C MEF2D MEIS1 MEIS2 MEN1 MEOX2 MEPCE METTL14 METTL3 MGA MIER1 MIF MITF MIXL1 MLLT1 MLLT3 MNT MORC2 MPHOSPH8 MSC MTA1 MTA2 MTA3 MTF1 MXD3 MXI1 MYB MYBL1 MYBL2 MYC MYCN MYF5 MYF6 MYH11 MYNN MYOD1 MYOG NAB2 NANOG NBN NCAPG NCAPG2 NCAPH2 NCOA1 NCOA2 NCOA3 NCOA4 NCOA6 NCOR1 NCOR2 NELFA NELFE NEUROD1 NEUROD2 NEUROG2 NFAT5 NFATC1 NFATC2 NFATC3 NFE2 NFE2L1 NFE2L2 NFE2L3 NFIA NFIB NFIC NFIL3 NFKB1 NFKB2 NFKBIA NFRKB NFXL1 NFYA NFYB NFYC NHLH1 NIPBL NKRF NKX2-1 NKX2-2 NKX2-3 NKX2-8 NKX3-1 NKX6-1 NME2 NONO NOTCH1 NOTCH3 NPAT NR0B1 NR1D1 NR1H2 NR1H3 NR1I2 NR2C1 NR2C2 NR2E3 NR2F1 NR2F2 NR2F6 NR3C1 NR3C2 NR4A1 NR4A2 NR5A1 NR5A2 NRF1 NRIP1 NSD2 NUFIP1 NUP153 NUP98 NUTM1 OCA2 OGA OGT ONECUT1 ORC1 ORC2 OSR2 OTX2 OVOL2 PADI2 PAF1 PALB2 PARK7 PARP1 PATZ1 PAX3 PAX5 PAX6 PAX8 PBX1 PBX2 PBX3 PCBP1 PCBP2 PCGF1 PCGF2 PCGF5 PCGF6 PDX1 PGBD3 PGBD5 PGR PHB2 PHF2 PHF20 PHF21A PHF6 PHF8 PHIP PHOX2B PIAS1 PIAS4 PITX3 PKNOX1 PLAG1 PLRG1 PMEL PML POLR2A POLR2B POLR2G POLR2H POLR2M POLR3A POLR3D POLR3G POU2AF1 POU2F1 POU2F2 POU2F3 POU3F2 POU4F2 POU5F1 PPARA PPARG PPARGC1A PPP1R10 PRAME PRDM1 PRDM10 PRDM11 PRDM14 PRDM4 PRDM6 PRKCQ PRKDC PRMT1 PRMT5 PROX1 PRPF4 PSIP1 PTBP1 PTTG1 PYGO2 RAC3 RAD21 RAD51 RAG1 RAG2 RARA RARB RARG RB1 RBBP5 RBFOX2 RBL1 RBL2 RBM14 RBM15 RBM17 RBM22 RBM25 RBM34 RBM39 RBP1 RBP2 RBPJ RCOR1 REL RELA RELB REPIN1 REST RFX1 RFX2 RFX5 RFX7 RING1 RLF RLN2 RNF2 RPA1 RPA2 RPE RUNX1 RUNX1T1 RUNX2 RUNX3 RXRA RXRG RYBP SAFB SAFB2 SAG SALL4 SAP30 SATB1 SCML2 SCRT1 SCRT2 SETD1A SETDB1 SETX SF3B1 SFMBT1 SFPQ SGF29 SIN3A SIN3B SIPA1 SIRT1 SIRT6 SIX1 SIX2 SIX4 SIX5 SKI SKIL SKP2 SLBP SMAD1 SMAD2 SMAD3 SMAD4 SMAD5 SMARCA2 SMARCA4 SMARCA5 SMARCB1 SMARCC1 SMARCC2 SMARCE1 SMC1A SMC3 SMC4 SMCHD1 SMN1 SNAI2 SNAPC1 SNAPC2 SNAPC4 SNAPC5 SND1 SNIP1 SNRNP70 SOD1 SON SOX10 SOX11 SOX13 SOX2 SOX4 SOX6 SOX9 SP1 SP140 SP2 SP3 SP4 SP7 SPDEF SPI1 SPIB SRC SRCAP SREBF1 SREBF2 SRF SRPK1 SRPK2 SRSF1 SRSF3 SRSF4 SRSF7 SRSF9 SS18 SSRP1 SSU72 STAG1 STAG2 STAT1 STAT2 STAT3 STAT4 STAT5A STAT5B STAT6 SUMO1 SUMO2 SUPT20H SUPT5H SUZ12 SVIL SYNCRIP TAF1 TAF15 TAF2 TAF3 TAF7 TAF9B TAL1 TARDBP TASOR TBL1X TBL1XR1 TBL1Y TBP TBX2 TBX21 TBX3 TBX5 TBXT TCEA2 TCF12 TCF21 TCF3 TCF4 TCF7 TCF7L1 TCF7L2 TCFL5 TDRD3 TEAD1 TEAD2 TEAD4 TERF1 TERF2 TET2 TET3 TFAM TFAP2A TFAP2C TFAP4 TFCP2 TFDP1 TGIF2 THAP1 THAP11 THAP4 THRA THRAP3 TLE3 TLX1 TOE1 TOP1 TOP2B TP53 TP63 TP73 TRAF7 TRIM22 TRIM24 TRIM25 TRIM28 TRIP13 TRPS1 TRRAP TSC22D4 TSHZ1 TTF1 TTF2 TWIST1 U2AF1 U2AF2 UBE2I UBN1 UBP1 UBTF USF1 USF2 USP7 VDR VEZF1 WDHD1 WDR5 WIZ WRN WRNIP1 WT1 WWTR1 XBP1 XCL1 XRCC3 XRCC4 XRCC5 XRN2 YAP1 YBX1 YBX3 YEATS4 YY1 YY2 ZBED1 ZBTB1 ZBTB10 ZBTB11 ZBTB14 ZBTB16 ZBTB17 ZBTB2 ZBTB24 ZBTB26 ZBTB33 ZBTB35 ZBTB39 ZBTB4 ZBTB40 ZBTB42 ZBTB44 ZBTB48 ZBTB5 ZBTB6 ZBTB7A ZBTB7B ZBTB8A ZC3H11A ZC3H8 ZEB1 ZEB2 ZFHX4 ZFP2 ZFP36 ZFP57 ZFP64 ZFP69B ZFP91 ZFX ZHX1 ZHX2 ZIC2 ZIM3 ZKSCAN1 ZKSCAN5 ZKSCAN8 ZMIZ1 ZMYM2 ZMYM3 ZMYND11 ZMYND8 ZNF100 ZNF101 ZNF12 ZNF121 ZNF133 ZNF136 ZNF141 ZNF143 ZNF146 ZNF165 ZNF169 ZNF175 ZNF18 ZNF182 ZNF184 ZNF189 ZNF197 ZNF2 ZNF202 ZNF207 ZNF217 ZNF22 ZNF24 ZNF248 ZNF257 ZNF263 ZNF266 ZNF273 ZNF274 ZNF28 ZNF280A ZNF280D ZNF281 ZNF282 ZNF284 ZNF316 ZNF317 ZNF318 ZNF320 ZNF324 ZNF331 ZNF335 ZNF341 ZNF343 ZNF35 ZNF366 ZNF382 ZNF384 ZNF394 ZNF395 ZNF407 ZNF425 ZNF429 ZNF436 ZNF438 ZNF441 ZNF444 ZNF467 ZNF468 ZNF479 ZNF485 ZNF486 ZNF490 ZNF506 ZNF507 ZNF512B ZNF516 ZNF518A ZNF519 ZNF528 ZNF532 ZNF534 ZNF549 ZNF554 ZNF558 ZNF574 ZNF579 ZNF580 ZNF581 ZNF584 ZNF585B ZNF586 ZNF589 ZNF592 ZNF600 ZNF610 ZNF611 ZNF622 ZNF623 ZNF639 ZNF644 ZNF649 ZNF654 ZNF664 ZNF671 ZNF674 ZNF675 ZNF680 ZNF682 ZNF687 ZNF692 ZNF695 ZNF697 ZNF701 ZNF711 ZNF736 ZNF740 ZNF750 ZNF75A ZNF75D ZNF76 ZNF765 ZNF766 ZNF768 ZNF770 ZNF778 ZNF783 ZNF786 ZNF793 ZNF8 ZNF808 ZNF823 ZNF83 ZNF830 ZNF84 ZNF92 ZNF93 ZSCAN16 ZSCAN2 ZSCAN20 ZSCAN22 ZSCAN29 ZSCAN5B ZXDB ZXDC ZZZ3
